Source: Rummagene, which extracts columns of genes from supplementary tables. Genes are given as human symbols even where the study used another organism, and not in the table's order.

Genes (199): MPST, TUBA4A, DDOST, TNNI2, TPM1, PDLIM5, CAPN3, PPP1R3A, DHRS7B, MYOM2, ANXA4, MAT2B, FLNB, CKB, ACTN1, MCCC1, CSE1L, CLEC3B, LUC7L2, APPL1, PREX1, ALDH6A1, ABHD11, YWHAQ, RPS23, CLU, LRBA, PPP5C, CTSZ, LONP1, ABHD6, TPSB2, CDC42, SELENBP1, PSMC2, RPS10, PSMC6, RNF114, HADHA, ACTN2, EIF3G, SLC25A46, RDX, MT2A, PSMD13, FAH, HDGF, THRB, TST, UCHL1, CYB5R1, CCDC47, TMCO1, EMC3, HMGB2, MT-ND2, CDC37, PDLIM1, METAP2, HADH, SOD2, PCCB, STBD1, VIM, DPYSL2, CISD1, MAPT, GNG12, TRIP10, RPS19, GALK1, HMGCL, SH3GLB1, ALDH2, CAST, DDAH2, PCCA, RAB6A, COQ7, NRAP, CTSB, SCO1, SCFD1, EPDR1, PNPO, NUCLEOLIN, ASAH1, BANF1, ENO2, SPEG, MGST2, ATIC, NXN, TPM2, HMGB1, EMC2, LRPAP1, ETFA, CTSD, UQCR10, LDHA, FXN, XRCC6, FH, ETFB, PLEC, RPL22, ELOB, LAMTOR1, ACO2, RPS24, IDH2, ACADM, OTUB1, SLC25A11, EWSR1, PLIN4, SH3BGR, CAPN1, PPIA, ECHS1, RPS3A, DCXR, MRPL9, CARM1, TIAL1, CRAT, SF3B2, ECH1, CAP1, PGK1, ARHGDIB, EIF3C, YWHAZ, PSAP, PLIN3, TYMP, SNRPD3, TMOD4, CPT2, FKBP4, IVD, MT-ND4, LRG1, DYNLT1, MARCHF5, CLIC4, MAVS, CD151, ACAT1, NAXD, SUOX, KPNB1, CP, PSMD14, TIMM10, RPS27, CBR4, PTRH2, TFAM, MAOA, NARS1, TNNT3, OPLAH, DYNLL1, HNRNPR, PDP1, YWHAH, ACTN4, NAE1, VAPB, DDI2, PRKDC, NACA, MDP1, CELF1, ALDH4A1, MYOM1, PHKB, UBE2K, RPS27A, ECI2, HADHB, SQSTM1, AKR7A2, MICU1, PRDX6, TACO1, ECI1, RAD23B, COQ5, PGM5, PSMD3, SGTA, IDI1, NDUFA11, MYH2, GCLM, FLNC
Column: PHY2-14-e71141-s004.pdf-0-ACTN3

Genes (87): FLNC, CAST, FLNA, GCLM, MYOF, MICU1, ETFA, ACTN2, ACAT1, RPL35A, MT-CO1, TPM2, MGST2, NARS1, RPS3A, RPL27, TNNT3, MRPL9, DCTN3, RPL34, MT-ND2, NRAP, LMOD2, SNTA1, PVALB, MYL1, MYOM2, RPS24, TTN, MYOM1, DES, TPM1, CAPN3, HMGCL, GPD1L, RPL24, CA3, MYOZ1, LONP1, ACTN4, RPL27A, IDH2, PDP1, RPS10, MYH1, TNNI2, CRAT, ECHS1, CARM1, VAPB, PDLIM5, MPST, ACTN1, PREX1, SYNM, RPL35, ENO2, CLU, STBD1, RPS23, RPS7, FLNB, ACADM, PSMD7, MYH2, CLIC4, SPEG, MYH3, PCCB, TMOD4, ACTN3, SCO1, PLEC, MCCC1, MT-ND4, EIF3C, RPL22, TYMP, TPM4, ETFB, CELF1, UCHL1, RPL23A, PTRH2, GPT2, CAP1, MYBPH
Column: PHY2-14-e71141-s004.pdf-1-HMOX1

Genes (74): MYL2, AKR1C3, ALDH1B1, TUBB6, SORBS1, CCT6A, UBE2B, ART3, RPS11, NDUFA6, RPA2, XIRP1, RBM3, MSN, MSRB3, IFT81, SNU13, MGST3, DYNC1I2, PEBP4, NDUFA3, CBR1, TOMM22, ABCE1, GLRX3, GNAS, CAPN2, ADH1B, MAOA, USP9X, S100A6, MT-CO3, UTP15, EZR, HPRT1, CALU, S100A13, DYNC1LI1, CARNS1, TOR1AIP1, PLEKHF1, H1-0, PSME2, NDUFS7, FARSB, HSPB1, MYL3, GPT2, TARS1, UBE2I, ANXA1, DCTN5, PSME1, F13A1, MYLK, SLC25A46, MYBPH, DYNC1H1, ACP1, MYH3, VARS1, EMD, NDUFV2, S100A11, HSPB6, CD81, MAOB, NFIC, COL6A1, DYNLT1, FARSA, S100A4, HSPB7, COX7B
Column: PHY2-14-e71141-s004.pdf-3-UCHL1

Paper: PMC13655361 (part 5 of 5)
